Paper: PMC11201029
Source: Rummagene, which extracts columns of genes from supplementary tables. Genes are given as human symbols even where the study used another organism, and not in the table's order.

Column: animals-14-01778.nxml-Table_1-Gene_Name
Genes (17): GC, ESR2, STPG4, ACRV1, MAPK10, CYP2R1, FAM170B, SPESP1, ADCY10, ACTRT3, POMC, PLA2G4E, CALML4, ENPP3, ACTL7A, JUN, GPER1
